Paper: PMC11430779
Source: Rummagene, which extracts columns of genes from supplementary tables. Genes are given as human symbols even where the study used another organism, and not in the table's order.

Column: cells-13-01528.nxml-Table_A1-Marker
Genes (14): CD68, PTPRC, KIT, THY1, CD6, CD163, CD8A, CD5, CD4, TLR4, CD14, CD22, ICAM1, CX3CR1
